Gene lists read by software from the paper's tables and supplementary files (Rummagene). Names were converted to human gene symbols, whatever the organism studied; row order is not kept.

Genes (223): ABL1, ACER2, ACVR1C, ADAM10, ADM, ADORA1, AKAP13, ALDH1A3, ANP32B, ANXA1, APBB1, ARHGEF12, ARHGEF4, ARHGEF5, ARHGEF7, ARL6IP5, ATP5IF1, B4GALT1, BAD, BARD1, BBC3, BCL2, BCL2L1, BCL2L10, BCL2L11, BIN1, BMP2, BMP4, BNIP3L, BTG1, C1QA, C3orf38, CAMK1D, CASP1, CASP2, CASP9, CAV1, CCN1, CDC34, CDC42, CDK4, CDKN1A, CDKN2A, CFLAR, CNR1, CRADD, CSRNP3, CTNNA1, CTNNB1, CTSH, CYCS, CYP1B1, DAB2IP, DAP, DDIT4, DKK1, DKKL1, DLC1, DNM1L, DNMT3A, DUSP6, E2F3, ECT2, EEF1E1, EGLN3, EIF2S1, ELK1, EPHA7, FAF1, FAS, FBXW7, FGD2, FGD3, FIS1, FOS, FOXL2, FOXO3, FYN, GADD45A, GADD45B, GADD45G, GAL, GPER1, GRAMD4, GSK3B, GSN, HBB, HCAR2, HEBP2, HIP1, HMGA2, HOXA5, HP, HPR, HTT, IDO1, IFNB1, IFT57, IGF2R, IGFBP3, IL10, IL12A, IL6, INPP5D, IP6K2, ITGA6, ITGB3BP, KATNB1, KCNMA1, KMO, KNG1, LAPTM5, LGALS9, LYN, MAP3K10, MAP3K5, MAPK8, MAPK9, MCF2, MCF2L, MEF2C, MELK, MFF, MTCH1, MUL1, MYB, MYC, NCK1, NCOA1, NET1, NGEF, NHERF1, NKX3-1, NLRC4, NLRP3, NODAL, NOTCH1, NOX4, NQO2, NSMAF, PAK2, PARP1, PDCD4, PDCD6, PIK3CD, PIN1, PLA2G1B, PLAGL2, PLAUR, PLEKHN1, PNMA2, PPARG, PPIF, PPP2R1B, PTGIS, PYCARD, RARG, RBCK1, RET, RGCC, RHOB, RIPK2, RPS27L, RPS3, RPS6, RPS6KA2, RPS7, RYBP, SAV1, SERINC3, SFN, SFRP1, SFRP2, SIK1, SKIL, SLC22A2, SLC27A4, SLC6A6, SMPD1, SOS1, SOX4, SOX7, SPDEF, SQSTM1, STK17A, STK17B, STK3, SUDS3, SYCE3, SYK, TCTN3, TFDP1, TFDP2, TGFB2, TGM2, TIAM2, TIMP3, TNFAIP8, TNFRSF10C, TNFRSF12A, TNFRSF1A, TNFSF10, TNFSF12, TOP2A, TP53INP1, TP63, TPD52L1, UBA52, UBAP2, UNC5C, VAV1, VAV2, VAV3, VCP, WDR35, WNT10B, WNT11, WNT3A, WNT5A, YWHAG, YWHAH, YWHAQ, ZBTB16
Column: mmc5.xlsx-apoptosis-LGALS9
Caption: the regulation of cell differentiation and apoptotic processes (adjusted p < 0.00118 and 0.0263; **Table S4**)  Table S4. Gene Ontology enrichment analysis for genes involved in non-canonical connectionsList of genes enriched in apoptosis and separately enriched in proteolysis and hydrolysis, related to STAR methods

Genes (764): ABCA1, ABL1, ABL2, ACACB, ACTN4, ACTR2, ACVR1, ACVR1C, ACVR2A, ADAM10, ADCK1, ADM, ADRA2B, ADRA2C, ADRB2, AGO2, AGR2, AGTR1, AJAP1, AKAP13, ANGPTL3, ANGPTL4, ANKRD6, ANP32B, ANXA1, ANXA2, AP1AR, APOB, APOH, APOLD1, APPL2, AQP1, AQP3, AR, ARF6, ARG2, ARHGDIA, ARHGEF7, ARPC2, ARSB, ASCL2, ATF1, ATOH8, ATP11C, ATP2B4, ATRN, AURKA, B4GALT5, BAD, BAIAP2, BASP1, BBS12, BCL2, BCL2L11, BCOR, BDNF, BHLHA15, BIN1, BLOC1S6, BMP1, BMP2, BMP4, BNIP2, BRSK2, BTG1, C1QL4, C21orf91, C3, CALR, CAMK1D, CAPRIN1, CAPRIN2, CAPZB, CARM1, CARMIL1, CAV1, CBFA2T2, CBLN2, CCBE1, CCDC3, CCDC71L, CCL13, CCL17, CCL19, CCL7, CCN1, CCR1, CD2, CD27, CD34, CD38, CD4, CD44, CD86, CDC20, CDC42, CDC42EP3, CDH2, CDH3, CDK1, CDK4, CDK6, CDK9, CDKN1A, CDKN2A, CDS1, CEACAM1, CELSR1, CEND1, CENPF, CFAP410, CFLAR, CGAS, CHAD, CHD7, CHN1, CHRNB2, CIB1, CITED1, CLDN3, CLDN5, CMTM5, CNOT1, CNOT2, CNR1, CNTN1, COBL, COCH, COL1A1, COL4A2, COMP, CPEB3, CPNE1, CPNE5, CRB2, CREBL2, CRMP1, CRTAM, CSF1, CSPG5, CTHRC1, CTNNA1, CTNNB1, CTNNBIP1, CTSH, CTSL, CTSV, CUL4A, CUX1, CUX2, CX3CR1, CXCL8, CXCR4, CYBB, CYP1B1, DAAM1, DAB2IP, DBN1, DDAH1, DDR2, DDX5, DDX56, DDX6, DIAPH1, DIP2B, DISC1, DKK1, DKK4, DKKL1, DLC1, DLG1, DLK2, DMPK, DNAI3, DNM1L, DNMT3B, DOCK5, DPYSL2, DRD2, DROSHA, DSCAM, DTX1, DUOXA1, DUSP10, DUSP6, DVL1, DYNLT1, E2F2, E4F1, ECT2, EEF1E1, EFEMP1, EGFR, EIF4ENIF1, ELAPOR2, ENC1, ENPP2, EPB41, EPB41L3, EPHA7, EPHB3, EPS8, ERMN, ERRFI1, ESR1, ETS1, EZH2, EZR, FAXDC2, FBXO31, FBXO7, FBXW7, FES, FFAR4, FGA, FGD2, FGD3, FGD6, FGF1, FGF18, FGFR3, FGL2, FIS1, FMNL2, FN1, FOS, FOXJ2, FOXO3, FOXO4, FOXP1, FOXS1, FST, FSTL4, FUT1, FUZ, FYN, FZD5, FZD7, GADD45A, GAL, GAMT, GAS2, GAS6, GATA6, GCNT2, GDF7, GDI1, GDPD2, GHR, GLI1, GLI2, GNB3, GPAM, GPC1, GPER1, GPM6B, GPR137, GPR183, GPR37L1, GPR68, GPRC5B, GSK3B, H3C1, H3C10, H4C11, H4C4, H4C8, H4C9, HAP1, HAS2, HCK, HDAC1, HDAC9, HES1, HES2, HEY1, HIF1A, HMGA2, HMGB2, HMGB3, HNRNPU, HOXA2, HOXA5, HOXA7, HOXA9, HOXD13, ID1, ID2, IDH2, IDO1, IFNB1, IGFBP3, IGFBP5, IHH, IL10, IL12A, IL17D, IL17F, IL1RN, IL27, IL27RA, IL34, IL6, ING2, INPP5D, INPP5F, INSM1, INSR, IRF1, IRF4, ISG15, ISM1, IST1, ITGA6, ITGB8, ITPKA, ITPKB, JAM2, JARID2, JCAD, JHY, JUP, KANK1, KAT2B, KAT7, KATNB1, KDM2B, KDM4C, KDR, KHDC3L, KIF14, KIF1A, KIT, KL, KLF10, KLF2, KLF4, KLF5, KLF7, KMT2D, L1CAM, LAMA3, LAMA5, LEF1, LEO1, LGALS9, LGMN, LIF, LIMS2, LINGO1, LLPH, LMOD3, LOX, LPAR3, LRFN4, LRP5, LRRTM1, LTBP4, LYN, LZTS3, MACF1, MACROH2A2, MAD2L2, MAF, MAFG, MAG, MAML1, MAP1B, MAP2, MAP3K13, MAP3K5, MAPK7, MAPK9, MARK2, MBOAT1, MBOAT2, MBP, MCF2, MDK, MEDAG, MEF2A, MEF2C, MEGF8, MEIS1, MEOX2, MESP1, METTL3, MFF, MIXL1, MKLN1, MLLT3, MME, MPL, MSH2, MSN, MTM1, MTMR2, MUL1, MYB, MYC, MYCL, MYH9, MYL9, MYO9A, MYOC, MYSM1, NAP1L1, NCK1, NCKAP1L, NCOA1, NCOA3, NCS1, NDNF, NEDD4L, NEDD9, NEK6, NELFB, NFAM1, NFATC1, NFATC2, NFE2, NFKBIA, NFKBID, NFKBIZ, NGEF, NHERF1, NIN, NKX3-1, NKX3-2, NLGN2, NLN, NLRP3, NODAL, NOTCH1, NOTCH3, NPNT, NPPC, NPR1, NPY1R, NR1D2, NR1H2, NR1H3, NRARP, NRCAM, NRG1, NTN1, NTN4, NTNG2, NTRK2, NUDT21, NUMB, NUMBL, OAS2, OCIAD2, ODAPH, OPA1, OPALIN, OSM, OXT, P3H1, P4HTM, PACSIN1, PAK1, PAK2, PAK4, PALM, PARD3, PARP1, PARP6, PAX8, PBX1, PCID2, PCP4, PDCD4, PDCD6, PDE3A, PDGFA, PDGFB, PDGFRA, PDLIM5, PF4, PGLYRP2, PHIP, PHLDB1, PHLDB2, PHOSPHO1, PI16, PIAS1, PIK3CD, PIK3R6, PIM1, PIN1, PITHD1, PKM, PKN1, PLA2G2A, PLA2G5, PLAAT4, PLXNB3, PLXNC1, PPARD, PPARG, PPP1R13L, PPP1R16B, PPP3CA, PQBP1, PRAG1, PRICKLE1, PRKACA, PRKCA, PRKCB, PRKN, PROK1, PROM1, PRPF19, PSMA1, PSMA6, PSMA7, PSMB5, PSMC2, PSMC5, PSMD1, PSMD11, PSMD14, PSMD4, PSMD6, PSME3, PSME4, PTGIS, PTGS2, PTHLH, PTK6, PTPRM, PUS7, RAB11A, RAB14, RAB17, RAC1, RAC3, RACGAP1, RAI1, RAMP2, RAPGEF3, RARG, RARRES2, RASSF10, RBM19, RBM38, RBPJ, RBPMS2, RCC2, RELN, RET, RETREG3, RFLNB, RGCC, RGS4, RHOB, RHOBTB1, RHOBTB3, RHOD, RHOU, RIN2, RIPK2, RLN2, RND2, RNF10, RNF112, ROCK1, ROCK2, ROR1, ROR2, RORB, RPS19, RPS6KA3, RPS6KA6, RTN4, RTN4R, RTN4RL1, RUNX1, RUNX2, RYK, S100A1, S100A13, S1PR1, S1PR3, S1PR5, SAPCD2, SASH1, SAV1, SCGB3A1, SCRT2, SEC24B, SEMA3A, SEMA3D, SEMA3E, SEMA3F, SEMA4B, SEMA6D, SERPINB13, SETD3, SFN, SFRP1, SFRP2, SGMS2, SH3D19, SH3KBP1, SHH, SIGLEC15, SIK1, SIX2, SKIC8, SKIL, SLAMF8, SLC12A2, SLC23A2, SLC26A5, SLC46A2, SLC6A4, SLC6A6, SMAD5, SMAD7, SMOC1, SMPD3, SNAP25, SNW1, SNX3, SOCS1, SOCS2, SOCS3, SOCS5, SORL1, SOS1, SOSTDC1, SOX13, SOX15, SOX4, SOX5, SP6, SPAAR, SPART, SPDEF, SPINK5, SPOCK2, SPP1, SPRED2, SPRY1, SPRY2, SPRY4, SPTBN4, SRF, SRRT, SRSF6, STARD13, STAT1, STAT5B, STIM1, STK24, STK25, STK3, STMN2, SUCO, SULF2, SULT1E1, SYAP1, SYK, SYT1, TAF6L, TAFA3, TARBP2, TBX18, TBX19, TBX3, TBX6, TCF7, TCIM, TCIRG1, TERT, TESK1, TFRC, TGFB1I1, TGFB2, TGFBR3, THOC1, THY1, TIAM2, TIFAB, TLCD3B, TMEM119, TMEM178A, TMEM98, TMIGD2, TNFAIP3, TNFRSF18, TNFRSF1A, TNFSF12, TNFSF9, TNKS2, TNR, TNRC6B, TOB1, TOX, TP53INP1, TP63, TPPP, TREM2, TRIM11, TRIM16, TRPM4, TRPS1, TRPV4, TSC1, TSKU, TTBK1, TUG1, TULP3, TWIST2, ULK4, UNC13A, VANGL1, VEGFA, VEZF1, VIL1, VSIR, WDFY2, WDPCP, WDR43, WDR5, WNT10B, WNT11, WNT3A, WNT4, WNT5A, WNT5B, WNT6, WTIP, WWC1, WWC3, WWTR1, XRCC2, XRCC6, YAP1, YBX3, YWHAG, YWHAH, ZBED6, ZBTB16, ZBTB7C, ZDHHC6, ZEB1, ZFHX3, ZFP36L1, ZFYVE27, ZHX2, ZHX3, ZMIZ1, ZMPSTE24, ZMYM6, ZNF609, ZNF675, ZNF703, ZNF750, ZRANB1, ZSWIM6
Column: mmc5.xlsx-development-ARAP1

Paper: PMC10545938
